Paper: PMC3138135
Gene lists read by software from the paper's tables and supplementary files (Rummagene). Names were converted to human gene symbols, whatever the organism studied; row order is not kept.

Column: cancers-03-01580.nxml--Gene_probe
Caption: within a restriction site for the methyl-sensitive enzyme, HhaI. The 41 gene probe panel (**Table 2**)  Methylation-Specific MLPA Probe Panel (ME001)PAHCHFRBRCA2MLH3TSC2CDH1CDH13HIC1BRCA1BCL2KLK3TIMP3
Genes (12): ESR1, MLH1, PRKN, APC, TP73, CASR, CASP8, FHIT, VHL, RASSF1, RARB, CTNNB1

Column: cancers-03-01580.nxml--Gene_probe_1
Genes (13): DAPK1, CADM1, TNFRSF1A, CDKN1B, CREM, CDKN2B, ATM, CDK6, CD44, PTEN, GSTP1, CDKN2A, CD27

Column: cancers-03-01580.nxml--Gene_probe_2
Genes (12): KLK3, CHFR, CDH1, HIC1, BRCA2, BCL2, MLH3, CDH13, TSC2, BRCA1, TIMP3, PAH
